Paper: PMC5955936
Source: Rummagene, which extracts columns of genes from supplementary tables. Genes are given as human symbols even where the study used another organism, and not in the table's order.

Column: 41598_2018_Article_25658.nxml--Gene_Symbol
Caption: We identified 850**3**  Top 10 differentially expressed genes in Cohort 3ENO3APOFTP53I3MSNADSSL1CXCL10VIL1SLC16A14TSPAN3CENPV
Genes (10): ADSS1 APOF CENPV CXCL10 ENO3 MSN SLC16A14 TP53I3 TSPAN3 VIL1
